Source: Rummagene, which extracts columns of genes from supplementary tables. Genes are given as human symbols even where the study used another organism, and not in the table's order.

Genes (47): ATG7, SAT2, TF, GPX4, CYBB, ALOX15, FTL, GCLM, GCLC, SLC7A11, SLC39A14, MAP1LC3B, ACSL4, VDAC2, ACSL5, ACSL1, YAP1, PRNP, SLC11A2, CP, FTH1, NCOA4, ACSL6, SAT1, ACSL3, BECN1, PCBP1, VDAC3, ATG5, SLC3A2, NF2, SLC40A1, SLC39A8, MAP1LC3A, TFRC, STEAP3, GSS, AIFM2, MAP1LC3C, PCBP2, TP53, HMOX1, BAP1, PRKAA1, MAP1LC3B2, LPCAT3, FTMT
Column: Table1.DOC-0-Gene_Symbol
Caption: Click here for additional data file

Genes (44): CDKN2A, CA9, MIF, PROM2, LAMP2, FANCD2, NGB, CARS1, ATF4, EGLN1, G3BP1, SOCS1, EPAS1, HILPDA, MDM2, MAPK1, CISD1, RB1, CFTR, NEDD4, PRKAA2, SESN2, CASP8, MYC, VDAC1, BMAL1, TIGAR, ITGA6, PEBP1, GOT1, FH, NFE2L2, ALOX12, PRC1, ELAVL1, AURKA, NFS1, HMGB1, MAP3K5, HELLS, HSPB1, OTUB1, CD44, HSPA5
Column: Table1.DOC-1-PRDX6
Caption: Click here for additional data file

Genes (5): ANO6, MUC1, MT1G, GUCY1A1, ALOX15B
Column: Table1.DOC-2-RIPK1
Caption: Click here for additional data file

Paper: PMC9493326
